Paper: PMC11061611 (part 8 of 10)
Source: Rummagene, which extracts columns of genes from supplementary tables. Genes are given as human symbols even where the study used another organism, and not in the table's order.

Column: cd-23-0857_table_s4_suppst4.xlsx-NK_normal-pNK3_N
Genes (86): LAMA4 SLCO1C1 KLHL29 PRIMA1 PLEKHH2 ARHGAP28 ADGRL4 PDGFRA SHANK3 NDST4 CHST15 PLXNA2 COL5A1 SAMD5 FGFR2 DNAI1 THBS2 CLSTN2 DLG2 NRG1 STARD13 YAP1 CSMD1 PIEZO2 PDPN CECR2 FLRT3 PRR16 USH2A PBX1 AADAT IRAG1 COL1A2 KAZN PCDH17 LRP4 DCC LSAMP KIRREL1 RBPMS TLCD5 UNC5C NTF3 FAM135B PRDM6 SMAD9 SOX5 BOC ASAP3 PREX2 ISL1 TEK SYT9 TSPAN12 IGF2BP2 SHANK2 GLIS2 DAAM2 SDK2 COLEC12 MRAS NHS PLPP7 SEMA5A CNTN4 CACHD1 ADORA1 NLGN4X IP6K3 FGFR4 PTPN3 DOCK1 ABCA8 GLIS1 FBXL7 POSTN TEKTIP1 CTNND2 ITGB3 PLPPR4 FSTL1 PRICKLE2 NID1 KCNH1 PRKG1 GRIA4

Column: cd-23-0857_table_s4_suppst4.xlsx-NK_normal-pNK5_N
Genes (83): PROM1 OAF MAMSTR SPARCL1 AOPEP TRIQK TRIB1 PDLIM4 TMEM25 ID4 DLC1 AKAP12 PARG ACTA2 TCF4 MEIOC SGMS1 WNT5A IL13RA1 FERMT2 LYSMD4 DDAH1 CYSLTR2 MARVELD1 ACVR2A LGALS3BP LAMB1 PPP1R3C PTN KHDRBS3 VCAN NMT2 DORIP1 COL3A1 HAPLN1 TM4SF1 NREP ITGA10 MCAM HR SPECC1 TMEM176B FOXF2 RTL8B ZNF680 TBX2 CCDC24 CNTN4 MRGPRF CDYL ZSCAN22 UNKL H4C2 TRPC6 MMP1 PLAU PGM2L1 CLIC4 BCO2 ZNF213 FOXF1 MFAP2 GPC1 PROSER3 LRP1 SOD3 PRICKLE1 PWWP3A HEPH SPON1 GAB2 ANGPT1 C1S CFH CMSS1 RBPMS MAP3K3 COL4A1 BMP2 TNFRSF6B CXCL14 SDC2 MFGE8

Column: cd-23-0857_table_s4_suppst4.xlsx-NK_normal-pNK6_N
Genes (70): EGR2 HESX1 XCL2 ARL5B TMIGD3 HBEGF UBE2S SERPINH1 ZFP36L1 JUNB RSRP1 ZFAND2A IER3 TUBB4B RHOB DUSP1 HSPB1 HSPA1A ATF3 ERCC1 MCL1 HSPH1 IER5 ID1 ANKRD28 HSP90AB1 EGR1 GLA SPEF1 FOSB CCL4 HSPA1B TNFSF9 JUN IER2 FAM184B HSPA6 EGR3 ODAD3 PPP1R15A CITED2 TAGAP UBB FOS NR4A1 PNMT HSP90AA1 CCL3 ADM DNAJA4 DNAJB1 VPS37D SERTAD1 TSC22D3 KLF6 CYP46A1 IFNG NFKBID NEU1 DNAJA1 SLC10A1 CD69 DUSP6 CCL4L2 BAG3 THSD8 CSRNP1 TNF STX1B GADD45B

Column: cd-23-0857_table_s4_suppst4.xlsx-NK_normal-contaminant
Genes (87): CD44 SH3BGRL3 CD5 SARAF ORAI1 IL32 SRRT CD52 HLA-E CALM1 CD3D MYADM SPOCK2 PTPRC ZFP36 EZR CMTM2 TRIM74 CLEC2D B2M YBX3 SIT1 LIME1 THEMIS KLRG1 DUSP2 OASL HLA-C PDCD1 IL7R HLA-DRB5 ANXA1 ACHE CD2 YWHAQ CD6 LAG3 TSC22D3 HLA-DPB1 PLK3 SLAMF1 CD3E KLF3 GZMH S100A6 ARID5B CD8B ZFP36L2 GSTK1 HLA-DRB1 S100A4 LRRFIP1 HLA-DRA TRAT1 HLA-DQB1 RGCC TAGLN2 HLA-DQA1 EMP3 HLA-DPA1 CRIP1 PBXIP1 FYB1 JUND TENT5C PRDX1 CD8A S100A11 ICOS LMNA CD4 HSPA8 GPR132 S1PR4 ANXA2 LAPTM5 VIM TOB1 DUSP5 FLNA RCVRN AHNAK ANXA5 S100A10 CD3G CD74 PROK2

Column: cd-23-0857_table_s4_suppst4.xlsx-NK_normal-pNK9_N
Genes (68): MCM4 MAMLD1 DTL CLSPN E2F1 ZWINT TG PARPBP CCNB2 MCM7 SLC43A3 EDARADD FBXO24 GINS2 DSCC1 BRIP1 RAD54B ADCY1 CFAP69 CENPM ANKLE1 UBE2C MCM3 DUT EXO1 MCM10 DIAPH3 GPR25 RPA3 ATAD5 FANCI PDE11A CDT1 CDCA7 UHRF1 MCM2 C19orf47 BMAL2 SATB2 ORC6 SPATA7 CENPI CCNE1 FAM111B RAD51 RRM2 CCDC150 MCM6 PKMYT1 FERMT1 MYBL2 ASRGL1 MYB POLA1 CDC6 CENPU KCNMB3 CDC25A IL17RE PCNA SLC14A1 PCLAF DEK ESCO2 TYMS PRKDC TK1 NLN

Column: cd-23-0857_table_s4_suppst4.xlsx-NK_normal-pNK10_N
Genes (71): RAVER2 MAP3K21 TNS3 LURAP1 LRP1B RHBDF1 NEDD4L CHRM3 VSIG1 MAGI1 PARD3 CLDN18 TBC1D9 GNA14 KCNJ15 CACNA2D3 SLC26A9 FAM151B HAMP NGEF SLC8A2 RBM47 WDFY3 TRIM2 RAPSN EPDR1 ATP4A PPARGC1A LIPH UNC5B DRICH1 MACROD2 PNPLA1 C5AR1 HIGD1C TMEM51 COBLL1 TEAD1 KCNQ1 ARMH4 SLC22A15 RIN2 FHDC1 TACC2 USH1C KRT73 SEPTIN10 XYLB CA8 PLEKHA4 SACK1F CLMN CPM RAP1GAP CAPN13 TLDC2 MAP7 ZNF385B SLC9A3 SERPINA3 MYO10 ANKRD6 SH2D4A PRKD1 CREB3L1 MYH14 PPL DENND2B LRRN1 TDRD5 TMC5

Column: cd-23-0857_table_s4_suppst4.xlsx-NK_normal-pNK13_N
Genes (95): RPL15 RPS15A DAB1 RPL23A RPL18A RPL10A RPL19 RPS16 RPL21 RPS14 RPL41 RPL24 RPL32 RPS18 RPS29 EEF1D RPL18 RPL3 RPL37 RPS6 RPL8 RPS15 RPS21 NOP53 RPS27 RPS4X RPL35A RPLP0 RPL34 UBA52 EEF1A1 RPL7 RPS3A RPL11 RPL7A RPS27A RPL27 RPL38 RPLP2 RPL29 RPL36 RPS12 RPL27A RACK1 RPL13 UQCRB SLC25A6 TPT1 RPL37A RPL6 COX7C NACA SNRPD2 RPL28 RPS2 EIF3F RPL13A RPS7 TOMM7 RPL26 RPL23 RPL10 RPSA RPS3 FAU RPS28 RPS5 RPL36A RPS24 COMMD6 RPL14 RPS25 RPL4 RPL5 RPL35 RPL12 BTF3 PFDN5 EEF1G RPL9 RPS8 RPL22 CMC1 RPS13 RPS19 RPS9 RPL30 RPL39 RPL17 EEF1B2 RPLP1 RPS26 RPS11 RPL31 RPS23

Column: cd-23-0857_table_s4_suppst4.xlsx-NK_normal-pNK14_N
Genes (97): PDCD4 KRT81 IFITM1 METRNL PMEPA1 KRT86 ELL2 SRGN CD83 LDHA RBM38 MATK TCF7 ADGRE5 REL HSPH1 NFKB1 TIPARP PGK1 JAG1 VIM GZMM APOBEC3G PIK3R1 EML4 CD44 WIPF3 HSP90AB1 CXCR4 CEMIP2 CLDND1 TGFB1 HSPD1 IGFBP2 IFRD1 EZR CLIC3 PRKX DUSP4 KLHL6 KDM6B FAM177A1 NDUFS5 LDLRAD4 VPS37B FAM43A DKK3 JOSD1 GPR183 TYROBP SFPQ TNFSF14 DNAJB6 JUND PDE4B PIM3 IFNGR1 PFKFB3 YPEL5 BCL3 MCL1 JMJD6 AUTS2 BCL6 RGCC HIC1 SLC7A5 PLEKHA2 NR4A3 DDX17 IFITM3 LMNA HSPE1 DTX1 ITM2C TAGLN2 IL2RB SQSTM1 GZMK KLRF1 BTG1 PPP1R16B FOSL2 ZNF331 PDE7A ARHGAP9 PLP2 SKIL B3GNT7 LEPROTL1 TUBA4A ADGRG3 IFITM2 DUSP2 CXCR3 MAFF SYAP1

Column: cd-23-0857_table_s4_suppst4.xlsx-NK_normal-pNK15_N
Genes (84): RRM2 IL2RA STMN1 PPIF TRAF1 PRC1 HMGN2 IL18RAP CENPE ECT2 H1-5 C1QL1 PLS1 NFKB1 LAMA2 TROAP SLC5A10 MYC DTL CKS1B CENPW MYOM2 GPBP1 KNL1 RACGAP1 GAL3ST2 FARP1 CBX5 BIRC5 CENPM SHCBP1 ZNF358 HMGB1 SKA1 NPHS1 PIMREG JCAD RAD54L H4C3 CD83 MFSD2A AXDND1 RBBP8 MCM10 DGAT1 TEX22 C3orf52 CCNB2 ARL6IP1 FAM161A CDKN3 BRIP1 MPO RFC4 APOBEC3B CEP55 GNG4 DLGAP5 AURKB WDR62 SPC25 FIRRM ASF1B ZNF100 PCLAF PLK4 TMEM237 SERPINB8 FOSL1 CENPF POLQ KIF18A TMSB15A NFKBID ASPM H2AZ1 KIF2C MDGA1 CDK1 STIL TACR2 H2AC12 ICAM5 NFKBIA

Column: cd-23-0857_table_s4_suppst4.xlsx-NK_normal-pNK16_N
Genes (99): ABHD17A RAP2B GNLY TPM4 ENC1 RAP1B FCGR3A NCR3 HSH2D PRSS23 PLEK CXCR2 TTC38 GZMB CCND3 CTSW LAIR2 MLC1 DSTN GTF3C1 PLAC8 GNPTAB SORL1 S100A4 THEMIS2 TMSB10 CST7 PTGDS MYOM2 KIR3DL2 SPON2 LPCAT1 FLNA KIR3DL1 SYNE1 MTSS1 RAMP1 B2M GK5 HAVCR2 IGF2R RASGRP2 ITGAM SPN UBE2F C12orf75 PRF1 NFATC2 CEBPB AKR1C3 P2RY8 NKG7 KIR2DL3 ADAM10 HLA-E ARL4C VCL TBX21 ASCL2 SLCO4C1 S1PR5 DDIT4 CX3CR1 DENND3 MYL12A PTPRE BHLHE40 ADRB2 PDGFRB RASSF4 S100A6 EFHD2 FGL2 TGFBR3 IRF1 BPGM ICAM2 SLC15A4 CD247 IGFBP7 XBP1 GZMH KIR2DL1 FCRL6 CD300A LYN HIPK2 PALLD KLF2 RASA3 ADGRG1 FGFBP2 NFE2L2 CYBA EMP3 ITGB2 GNG2 PXN CTBP2

Column: cd-23-0857_table_s4_suppst4.xlsx-NK_normal-contaminant_1
Genes (80): FCRL2 KIF27 CBFA2T3 DERPC SAYSD1 MACIR S100B PNPLA4 BSPRY NT5DC2 SLC30A10 DEF8 RGS16 PDCD1 POU2AF1 SPIB CD74 MARCKS GOLT1B ANGPTL6 CD19 CDCA7L TLR9 NIBAN3 CHCHD1 TNFRSF13B CNIH2 YPEL4 EFCAB11 RAB23 BANK1 HLA-DRA RIN1 BCS1L CD40 POLR1C CCDC106 PHOSPHO2 CRIP2 EPHB6 LRRC40 DNAL1 LRRK1 FKRP CD68 NFIA MAPK6 PLD4 HLA-DRB5 DOK7 DOK3 MS4A1 KCTD12 PSMA8 LIPT1 ZNF653 COL13A1 WNT10A TMEM200A MAP3K7CL CNKSR2 VWA5A LMNTD2 ZNF486 CERS4 HLA-DQB1 ATP6V1E2 TIMP1 CD24 FCRLA PKIG SARDH NCF2 TMEM69 KLKB1 ACTR3B CD79A BASP1 COMMD8 ENKD1

Column: cd-23-0857_table_s4_suppst4.xlsx-NK_normal-pNK18_N
Genes (61): PDE1A PLAC9 EXOC6B TMEM176B MMP2 ADIRF CALD1 GLIPR1L2 COL9A3 CCN1 VEGFD MYO10 RBP4 LCA5 IGFBP5 SYNE4 BAMBI FKBP10 MAPK10 RAB13 USP51 ABCG2 SERPING1 ACTRT3 TIPIN DCLRE1A DEPDC7 MFAP4 THBD PLA2G4A KIF19 GNG12 CXCL1 COL1A1 CEP295NL FABP4 PLPP3 RAMP2 MAGI2 PTHLH CCL2 CYP4F22 MTUS1 TIMP3 LRP1 PDGFC SOX9 APOD CXCL12 KLF4 PLBD1 ADH1B SOD3 C6orf132 GPX3 TGFB2 COL6A1 MGP EPM2A STEAP4 EDNRB

Column: cd-23-0857_table_s4_suppst4.xlsx-Stromal_B-pS1_B_shared_MHCII
Genes (99): HLA-DQA1 SLC14A1 GIMAP6 KLF4 KLF2 GIMAP8 FAM167B RBP7 BAALC IFITM1 EFNB2 ITGA6 HLA-DRB5 FGD5 SHE MALL JAM2 PKP4 NFIB RNASE1 AQP1 CYYR1 HLA-DRB1 FAM110D RAMP3 IL33 KANK3 ARHGAP29 LIMS2 HLA-DMA RBP5 ITGB4 EMCN MMRN2 PPP1R16B KDR CLDN5 CD74 NPDC1 ENPP2 ABI3 PECAM1 HEG1 PLVAP CLEC14A BCAM PLCB1 HLA-E GIMAP5 SYNPO FABP5 SLCO2A1 SEMA6A C1orf115 FLT1 SHANK3 TSPAN7 TXNIP PTPRB SRGN GPR146 EPAS1 GIMAP1 HLA-DMB S1PR1 TGFBR2 ICAM2 FAM241A THSD7A GIMAP7 CLIC2 NRN1 FAM107A CD320 HLA-DQB1 HLA-DPA1 HLA-DPB1 LMO2 LDB2 TMEM88 VAMP5 PIK3R3 CTNNAL1 RAMP2 ASS1 CD34 INSR BTNL9 NKX2-3 LIFR PLLP SNCG NHERF2 ARL15 IFI27 CLEC3B HLA-DRA CAVIN2 GIMAP4

Column: cd-23-0857_table_s4_suppst4.xlsx-Stromal_B-pS2_B_shared_myofibroblast
Genes (97): ITGA7 COXFA4L2 CAMK2N1 ISYNA1 SERPINI1 TPPP3 RASGRP2 TRPC6 ANO1 ZEB2 MAP3K7CL EPS8 RASL12 TBX2 HIGD1B DSTN CSRP2 OLFML2A TPM1 CALM2 MCAM GAMT PLXDC1 ARHGAP42 MYL9 MYLK DBNDD2 FAT1 ANXA6 IGFBP7 HEYL SH3BGRL TLN1 ACTA2 COX4I2 MYO1B FRZB COL18A1 CDH6 NCK2 TAGLN ADAP2 FOXS1 CHCHD10 GJC1 CRIP1 TGFB1I1 ADIRF KCNS3 CCDC102B HES4 PEAK1 CD248 SEPTIN7 PPP1R14A ARHGEF17 RGS5 SEPTIN5 SLIT3 ENPEP OLFML2B OR51E1 LINGO1 SEPTIN4 ITGA4 EHD2 EBF1 PDGFRB ADISSP FAM162B ITGA1 EFHD1 EPB41L1 TINAGL1 EGFLAM ASAH1 MAP1B GUCY1B1 INPP4B GUCY1A2 NOTCH3 HCFC1R1 LURAP1L CSPG4 UACA THY1 LHFPL6 EDNRA BGN CALD1 HEY2 RRAS SYTL2 SEPTIN11 NR2F2 ARHGAP15 DMD

Column: cd-23-0857_table_s4_suppst4.xlsx-Stromal_B-pS3_B_shared_proliferation
Genes (100): KIF2C TUBB4B TUBB SPAG5 SPC24 KIF20B CCNB1 H3C2 TK1 SGO2 CENPN MXD3 GTSE1 DIAPH3 TOP2A KIFC1 PLK1 TMPO ARHGAP11A KNSTRN HMGB2 MAD2L1 KPNA2 HMMR UBE2T SGO1 SHCBP1 TRIP13 H1-5 NCAPH KIF4A MYBL2 PRC1 KIF18B PTTG1 KIF20A CENPM KIF15 CDCA2 CDC20 NUF2 ANLN CDKN3 TUBA1C CEP55 PRR11 KIF23 BUB1B PHF19 KIF14 BIRC5 DTYMK CDK1 ARL6IP1 CENPK CDCA3 CENPE STMN1 CCNB2 CKS1B TPX2 MKI67 PIMREG CENPA RRM2 KNL1 CKS2 CKAP2 SMC4 HJURP KIF11 ZWINT H2AZ2 AURKB ASPM NUSAP1 TUBA1B CDCA8 CCNA2 BUB1 DEPDC1 CKAP2L LMNB1 DLGAP5 HMGN2 H4C3 UBE2C TACC3 PBK NCAPG TTK TROAP TYMS CENPW H2AZ1 RACGAP1 SPC25 FOXM1 PCLAF CENPF

Column: cd-23-0857_table_s4_suppst4.xlsx-Stromal_B-contaminant
Genes (65): SYNE4 DGKK S100A14 TRIM71 APOB FGA LIN28B SULT2A1 DUSP9 DKK1 BTN1A1 ANKRD33 LAMA1 FGB DIO1 AMHR2 APOA1 APOH PRAME VCX CCL25 ZFP42 UNC93A TTC6 SPINT2 LRP2 PDE11A SLC13A4 LMOD2 NLRP2 MYO1A PKP2 PGA5 GNGT1 GTSF1 APOC3 CHST13 SCIMP HAVCR1 VCX2 MNX1 APOA2 KLRG2 RBP2 MAGEA3 SP8 SACK1F SOX2 TM4SF5 SACK1A KLHL31 ITLN2 FAM151A TERT VWDE TUBB4A KCNJ13 CPA2 RHBG APOC1 CREB3L3 SUN3 PEG10 FLRT3 GJB1

Column: cd-23-0857_table_s4_suppst4.xlsx-Stromal_B-contaminant_1
Genes (77): CXCR3 UBASH3A TENT5C C1QL3 LAIR2 TNFRSF9 IL23R DUSP2 CD5 CYTIP WAS ZC3H12D CD2 GRIP1 SIRPG IL21R CD28 CTLA4 CDKL2 PAX6 GLCCI1 CD3D TIGIT IL2RA FYB1 ICOS H1-5 ARHGAP30 APBB1IP CD80 IL12RB2 CD177 SH2D2A PTPRC IL2RB RAC2 CCR6 SPOCK2 CD52 SP140 CORO1A SKAP1 FOXP3 CD247 DMC1 DENND1C F5 CD53 RASGRP1 TBC1D10C CD7 DUSP4 ZNF831 CD48 TNFRSF18 SLA TMPO SAMSN1 BATF IKZF1 KLRB1 TNIP3 PTPRCAP LCP1 PYHIN1 C3AR1 IKZF2 MAP4K1 CD3E CXCR6 ITK PDCD1 IL2RG PTPN22 LCK IKZF3 SYTL3

Column: cd-23-0857_table_s4_suppst4.xlsx-Stromal_B-pS6_B_shared
Genes (99): ALDH2 NSG1 VEGFA DUSP1 FGFR4 EDIL3 UNC5C NR4A1 C1S HSD17B2 OLFML3 CTSC TSPAN33 BMP4 RGS10 TMEM100 PTGS1 GFRA1 PDGFRA ACSL4 PITX1 PCDH18 ECM1 C2 TMEM119 PRNP ZFP36 EDNRB IER2 CXCL14 RARRES2 SMIM41 TCF21 PID1 FOXF2 ENHO BARX1 EGR1 NRG1 CEBPB PDPN INSC DCN WNT4 BTG2 PRKAR2B KREMEN1 PLAT MCTP2 SMOC1 JUNB CD302 PSD3 COL4A6 SPON1 TBXAS1 QSOX1 PDZRN3 EMID1 BMP7 BMP5 SAMD11 IL1R1 NR4A2 PLEKHA5 C1QL1 SEMA4D EMILIN1 CFD ABCA8 PLTP PTGER4 MMP2 F3 JUN LTBP4 FOXF1 ARHGAP28 TMEM176A SMPDL3A ATF3 NOVA1 PTGER2 CEBPD OTULINL FHL1 APOE LAMA2 COL4A5 HAPLN1 MFAP4 TRPA1 FBLN5 LSP1 FOS TMEM176B AKR1B1 IGFBP5 SCUBE1

Column: cd-23-0857_table_s4_suppst4.xlsx-Stromal_B-pS7_B_shared
Genes (99): MFAP2 FN1 TIMP2 THBS2 CTHRC1 CKAP4 COL3A1 COL10A1 MOXD1 NBL1 ITGB5 PHLDA3 MRC2 MMP14 GOLM1 GAS1 FBN1 C5orf46 WNT2 STEAP2 PTK7 OSTC KIAA1217 C1S IGFBP6 ADAMTS2 DPYSL3 MXRA8 PDGFC PSAP SULF1 PYCR1 RARRES1 PDLIM3 HTRA3 COL11A1 SFRP4 CPXM1 SDC1 ANTXR1 TNFRSF12A SLC12A8 LMO7 AEBP1 CHPF ISLR ITGA11 GFPT2 FAP MMP23B VCAN CCDC80 FBLN2 C3 MXRA5 COPZ2 DSG2 SPOCK1 DCN MMP11 COL6A3 SH3PXD2B CDH11 COL5A2 CPZ PPIC BICC1 EPSTI1 CTSK STRA6 INHBA RCN3 ITGBL1 LUM OMD FNDC1 GPNMB CERCAM COL12A1 SPATS2L COL16A1 SFRP2 COL1A2 COL5A1 SERPINF1 CST1 COL8A1 PLPP4 KDELR3 LOXL1 GJB2 LTBP2 PALLD CREB3L1 PCOLCE COL1A1 NTM MDK MYH10

Column: cd-23-0857_table_s4_suppst4.xlsx-Stromal_B-contaminant_2
Genes (90): KRT7 TNC LOXL2 ZP3 EBI3 XCL2 PTGIR EGFL6 SLC2A1 PTCRA CYP26B1 SOCS1 ENO2 PTPA PKM COL6A2 LGALS3 LOXL3 LDHA HILPDA HMOX1 IL24 PI15 COXFA4L3 MIF C2CD4A LIF SOD2 HSPB7 FTL DDIT4 GREM1 GDF5 CACNA2D3 BNIP3 CCL3L1 PTGDR FTH1 POU2F2 SLC13A5 ARLN IL1B ZC3H12A CXCL8 UCN2 RAP1B NOL3 LAMB3 SLAMF8 SLN PFKFB3 CCL8 SLC75A1 RHOQ G0S2 ERO1A ALDOA CD68 TNIP1 CD44 PLIN2 GSTO1 ALDOC P4HB MT2A ADORA2A IGFBP3 CCL1 GLRX CYBA SLC16A3 IL6 P4HA2 COL7A1 PAPPA UBL4B TPI1 ANGPTL4 FAM162A GAPDH TNFAIP6 NINJ1 AK4 C11orf96 H2AJ ENO1 TREM1 ERRFI1 PGK1 PLOD1

Column: cd-23-0857_table_s4_suppst4.xlsx-Stromal_B-pS9_B_shared
Genes (99): MCAM SOX18 CFL1 CLIC4 VWA1 HSPG2 PCDH12 AFAP1L1 ADAMTS9 SH3TC1 DYSF CAVIN1 TNFRSF4 RGCC SERPINE1 UPP1 BCL6B PDGFB RPL38 MSN C1orf54 APLNR EGFL7 CD9 ARHGEF28 COL15A1 COLGALT1 CCND1 CSTB PXDN P2RY6 YPEL2 PLXNA2 PALD1 TMEM255B ZYX PGF DBN1 MYL12B CDH13 CXCL12 RGS3 CD93 N4BP3 MGST2 COL4A1 MYL12A PIM3 SEMA6B TCF4 GNAI2 CALM1 RASSF2 IL32 DIPK2B FLNB NRP2 TMSB10 EIF2S2 CD200 SEMA3F APLN PNP ACTG1 TSPAN15 ANGPT2 RALA CRIP2 HCLS1 ITGA5 EIF4EBP1 CCDC85B TIPE1 ECSCR ENG ROBO4 FAM43A RAI14 ATP1B3 ADAMTS7 TPM3 MAP1S CDH5 COTL1 PECAM1 FSCN1 SPRY4 RFLNB FKBP1A COL4A2 ARHGAP18 TP53I11 ANGPTL2 SHROOM4 BACE2 VWF TM4SF18 PLEKHO1 EHD4

Column: cd-23-0857_table_s4_suppst4.xlsx-Stromal_F1-pS1_FU1_shared
Genes (98): FBLN5 C2 MOXD1 THBS2 HAAO CLDN11 PTGER1 TMEM176B APCDD1 ISLR VCAM1 SERPINF1 ABCA8 C1S CFD GREM2 OGN LRP1 FIBIN ABCA6 ZEB2 PRNP C1R PTGDS CTSK WNT2B PTK7 SVEP1 PID1 ACP5 ADH1B COL16A1 FGFR2 NR2F1 RARRES2 ELN C3 PLTP CD302 SMPDL3A PLEKHA6 SFRP2 ADAM28 CHRDL2 MFAP4 CCDC80 PODN CDH11 LAMA2 HSPB6 LOXL1 APOE LTBP4 FBLN1 CLMP GSTM5 CYBRD1 ALDH1A3 ANK2 MUSK SERPING1 LUM GPNMB TPST1 HMCN1 TWIST2 IGF1 FXYD1 NFIX ADAM33 PTGES PENK CCL11 LSAMP ABI3BP MMP23B SELENOP OLFML3 SLC27A6 DCN C16orf89 RSPO1 TCF21 TNXB CNTN1 RGMA MRC2 TNFSF13B CFH COL14A1 QSOX1 SRPX PITX1 CDKN1C FGF7 FGFR4 SSPN TMEM176A

Column: cd-23-0857_table_s4_suppst4.xlsx-Stromal_F1-contaminant
Genes (78): MMP3 FTH1 MASP1 S100A9 MMP10 CLRN3 FST RAB3B SERINC2 CYTH4 GK BCL2A1 HMGA1 SOD2 TNFRSF11B FFAR2 H1-2 HMGA2 SBSN CXCL8 PI15 PLOD2 LST1 CRADD CDCP1 FPR1 CYP26B1 STC1 MMP1 NRG1 S100A6 NLRP3 GLRX ENO1 IL13RA2 AQP9 SLC1A3 COXFA4L3 CCBE1 RASSF8 CEMIP CXCR2 CSF2 MME INHBA LY6K BNIP3 PROK2 COL7A1 ARG1 CA9 SGPP2 PTPRF CXCL1 CR1 SLC16A3 TG APOBEC3A STC2 IL11 XIRP1 FOSL1 CEACAM3 MT2A RGS20 PDLIM4 MT3 NAMPT S100A8 GNLY TPI1 POU2F2 SAMSN1 CXCL5 TMEM158 PFKFB4 CSF3R IL6

Column: cd-23-0857_table_s4_suppst4.xlsx-Stromal_F1-pS3_FU1_shared
Genes (97): SH3BGRL3 RNF145 YPEL2 SH3TC1 CTHRC1 IL2RG CALCRL ADAMTS9 S100A6 TNFRSF4 MSN ZNF385D BACE2 LAMA5 TNFRSF6B TPBGL STAB1 CTSH PNP CMTM7 S100A3 BMPR2 DENND11 DBN1 CSF3 COTL1 CHD7 FAM43A OLFM1 LAMP3 HSPG2 SAMD14 DYSF GRN RAI14 UPP1 RAB13 TNIP3 FNDC4 VWA1 RAB11A MED24 CASP9 ZYX SERPINE1 APLN P2RY6 LIPG ENG SVIL ENTPD1 TPM3 MEOX1 COL4A2 ANO9 CARMIL1 SELP PDGFB PXDN GPR4 DRC11 MCF2L2 COLGALT1 SELE PRCP TNIP1 VWF SHROOM4 ANGPTL2 SAMD4A CPD UBTD1 COL15A1 ECE1 ITPR3 RPS10 HYAL2 ICAM1 SEMA3F ANXA2 COL4A1 CSTB ADAMTS7 MAP1S NECTIN2 CD200 CD93 RASGRP3 ITGA5 ASPH MCAM RGS3 CSF2RB FCHO1 ENO1 CITED4 IL3RA

Column: cd-23-0857_table_s4_suppst4.xlsx-Stromal_F1-pS4_FU1_shared
Genes (96): HEYL EDNRA PPP1R14A CCDC3 PDGFRB OLFM2 LHFPL6 ISYNA1 IGFBP2 PTGIR TGFB1I1 CYGB OLFML2A CSRP2 DBNDD2 IMPA2 CALD1 SORBS3 EPB41L1 SEMA5B PEAK1 ECM2 MOCS1 RASL12 S1PR5 ANO1 EPHA3 KIAA0040 NR2F2 SYTL2 LRRC4B COX4I2 EHD2 P2RX3 FRZB RGS5 EGFLAM CSPG4 EPS8 ASAH1 TBX2 SEPTIN4 UACA HIGD1B ADCY3 NREP ARHGAP15 BGN MCAM TGFB2 IGFBP7 LINGO1 TMEM74B INPP4B GPX3 COXFA4L2 ARHGEF17 MYO1B GJC1 WFDC1 HEY2 ENPEP KRT18 FAM162B COL5A3 TINAGL1 ADAP2 CAMK2N1 ZEB2 HES4 COL18A1 FRMD3 ITGA4 OLFML2B CHCHD10 ARHGDIB MYL9 EFHD1 COLEC11 PLXDC1 LPL SPECC1 DMD GUCY1B1 SLIT3 SEPTIN11 GUCY1A2 FOXS1 ITGA1 LURAP1L RASGRP2 PLCE1 NOTCH3 PDLIM2 TPPP3 H2AJ

Column: cd-23-0857_table_s4_suppst4.xlsx-Stromal_F1-pS5_FU1_shared_myofibroblast
Genes (93): RBM24 PPP1R12A ACTA2 NRIP2 ITGA7 C12orf75 SYNM SLC7A2 DSTN DBNDD2 SLC25A4 COX6A2 ATP1A2 HSPB8 CRIP1 SBSPON MT1M KCNAB1 SPEG DUSP26 DACT3 ID4 SUSD5 ANGPTL1 CSRP1 FLNA GRIP2 OR51E2 LBH MYH11 STON1-GTF2A1L LMOD1 NET1 CASQ2 SNTA1 PLIN4 HRH2 PHLDA2 SNCG SMTN KCNA5 ITGA8 ADIRF ACTG2 CTXN1 ECRG4 PGAM2 NTRK2 LDB3 KCNMB1 PPP1R1A RCAN2 LRRC10B KCNMA1 MYOM1 PDE3A HSPB6 CSDC2 CLMN GPRC5C SOD3 RBPMS2 CAP2 DOCK3 MYLK HSPB7 SORT1 PPP1R12B MAP3K20 DGKG TAGLN PLN ITIH3 NTRK3 CKB ADCY5 DRD1 SORBS1 RERGL SPTB TPM2 AOC3 MYL9 SORBS2 PCSK7 ASB2 MYOCD MUSTN1 CNN1 LSMEM2 NIBAN1 NRGN ARC

Column: cd-23-0857_table_s4_suppst4.xlsx-Stromal_F1-pS6_FU1_shared
Genes (82): MEGF10 ANK3 ANGPTL7 SERPINA5 CMTM5 SLITRK2 NRXN3 ACSBG1 LRRC4C FLRT1 KIRREL3 NGFR SFRP5 ARHGDIG TUBB2B PCDH9 MIA NKAIN3 PLP1 CDH19 ERBB3 FGL2 MYOT GFRA3 PHOX2B S100B PLEKHB1 L1CAM SHC4 EGFL8 PPP2R2B MAL FAM181B XKR4 TENM3 RASGEF1C CADM1 METRN FCGR2B SERPINA3 GRIK3 LRRTM1 IGSF11 SORCS1 NTM COL9A3 FOXD3 PMP2 GPM6B VSTM2B LGI4 MMP17 PLEKHS1 FGFBP2 NRXN1 PRNP GFRA2 MPZ TSPAN11 IGSF1 TUBB4A C10orf90 STK32A SMIM5 PCSK2 CDH2 SCN7A CADM2 SEMA3C SOX10 ST6GALNAC2 RASSF4 SEMA3B COL28A1 TTYH1 SHISA9 ALDH1A1 PRIMA1 MGAT4C PTPRZ1 LAMP5 CRYAB

Column: cd-23-0857_table_s4_suppst4.xlsx-Stromal_F1-pS7_FU1_shared_JUN_FOS_HSP
Genes (97): IER3 H2AX ZC3HAV1 NFKBIA RGS2 TUBB4B MAP1LC3B EGR3 MCL1 GADD45B JUNB PPP1R15A ING1 CCNL1 EIF4A3 RCAN1 SLC2A3 H3-3B CDKN1A IER5 CEBPD ZFAND2A ATF3 HSPA1A TNFRSF10D DUSP1 MYC NR4A2 CEBPB DDX3X UBC NR4A1 EGR2 TRIB1 BTG1 IER2 RSRP1 UBB HOOK2 CITED2 C11orf96 KLF2 HSPE1 PHLDA1 IRF1 KDM6B NR4A3 HSP90AB1 RBBP6 SQSTM1 ICAM4 MAFF PNRC1 ZFP36 MIDN ZFAND5 HSPA8 KLF10 KLF4 CREM TIPARP EGR1 ZFP36L1 DNAJB1 SERTAD1 DUSP5 UBE2S CKS2 HSPD1 BAG3 JUND INSIG1 PPP1R10 HEXIM1 ANKRD37 CSRNP1 DNAJA4 GEM DNAJA1 HSP90AA1 IER5L MAT2A FOS BTG2 SOCS3 HSPA6 HSPB1 FOSB ZC3H12A ARL4D ZNF331 HSPH1 NFKBIZ HSPA1B JUN DNAJB4 GLA

Column: cd-23-0857_table_s4_suppst4.xlsx-Stromal_F1-contaminant_1
Genes (73): TTR ANXA13 RGS7 SLC38A3 CGN POU4F1 TMEM125 SLC39A5 SERPINA1 MAL2 VWA5B2 RETREG1 GJB7 ELAPOR1 KRTAP5-5 SYT4 KCNH8 CD24 FBXL16 ASCL1 SULT4A1 ST18 S100Z VIL1 PRODH2 PROZ IGFBP1 BSPRY PTF1A MYO18B A1CF MAGEA3 MT1G LDLRAD1 EPB41L4B CDH1 UMOD RTBDN ELAVL4 HMGCS2 IRS2 SEC11C SCGN INSM1 RIPPLY3 DDC SRMS NRSN1 PCSK1N KCNH6 IHH GRP CLDN18 SERPINA11 CALCA AKR1C4 FOXA2 MARVELD3 MNX1 CHAD DBX1 CT45A1 CADPS VTN AMER2 CT45A10 OGDHL SERPINA10 EEF1A2 TERT CLDN3 ASGR2 C1orf210

Column: cd-23-0857_table_s4_suppst4.xlsx-Stromal_F1-pS9_FU1_shared_proliferation
Genes (100): NCAPD2 TMSB15A ASF1B KIF23 GTSE1 C21orf58 CEP55 CCNB2 NUSAP1 APOBEC3B CENPW SPAG5 CDK1 KIF2C PHF19 CDCA8 KIF15 KIF20A CENPU SHCBP1 NUF2 KIF18B H3C2 HMMR MAD2L1 CENPM KNL1 PIMREG E2F7 SPC24 HMGN2 ARHGAP11A UHRF1 HJURP ANLN TUBA1B PCLAF SKA1 IQGAP3 CENPE CKS2 CCNB1 UBE2T FBXO43 CCNA2 PTTG1 KIF20B STMN1 CKAP2 KIF14 ATAD2 RAD51 GGH TYMS SKA3 CDC20 TPX2 TOP2A CKAP2L HMGB2 FOXM1 NEIL3 KIFC1 KIF11 DIAPH3 ESPL1 NCAPG CKS1B CDCA3 TK1 LMNB1 H4C3 CENPA POLQ PRC1 CENPF AURKB NEK2 SPC25 SMC4 BIRC5 UBE2C PBK ESCO2 RRM2 BUB1B ASPM H2AZ1 H2AZ2 MYBL2 BUB1 RACGAP1 MKI67 SGO1 TACC3 MELK MXD3 CLSPN PKMYT1 TROAP

Column: cd-23-0857_table_s4_suppst4.xlsx-Stromal_F1-pS10_FU1_shared
Genes (96): ALDH2 TMEM176B FOXF1 LGALS3BP SPON1 PDZRN3 FBN2 ADGRL3 PTGER2 CPED1 OLFML3 TGFBI PCSK6 BMP4 MCTP2 EFEMP2 PTGS1 ANGPTL6 EDIL3 LAMB1 PTX3 PLAT SOX6 PITX1 PCDH18 BMP5 SERPINF1 MMP2 LSP1 MXRA5 COL6A1 FBN1 COL4A6 POSTN HAPLN1 INSC PDPN TSPAN33 EMILIN1 PROM1 NBL1 COL5A1 VSTM2A FOXF2 EDNRB HSD17B2 WNT4 WLS GFRA1 KREMEN1 ARHGAP28 PSD3 SDC2 COL6A2 CNTFR CXCL14 AGT CTSB VCAN DENND2B ATP1B1 SEMA4D NID1 ABCC4 CIB2 TMEM176A TRPA1 PALLD C1QL1 EMID1 COLEC12 COL4A5 FGF9 NEO1 PDGFRA RGS10 F3 PROCR PTCH1 TBXAS1 ENHO TMEM98 PDGFD HACD4 TMEM100 ECM1 COL3A1 ITM2C NSG1 LRP4 NOVA1 F2R BARX1 DMKN TMEM119 DPT

Column: cd-23-0857_table_s4_suppst4.xlsx-Stromal_F1-pS11_FU1_shared_MHCII
Genes (97): LEPR RPL34 RAB3C CNTNAP3B RPL13 ZNF385D EEF1B2 RPS18 HLA-DMA LY6E RPS23 ST6GAL1 NPDC1 PLEKHA7 FAM241A MCUB CLDN5 GIMAP6 RPS2 HLA-DOA RPS27A HLA-DRA RPL35A RPL26 SYNGR2 NRN1 LIFR TACR1 RALGAPA2 LRATD2 GIMAP1 JAM2 ADGRG6 RPL11 NPC2 PLA1A HLA-DQA1 CCL23 HLA-DRB1 FOXP1 RPS3A GIMAP7 RPL3 IFITM1 RPS24 RPS6 RPL36A HLA-DMB TLL1 GIMAP4 RPL5 RPL17 HLA-DRB5 CD74 NOP53 RPS8 TPD52L1 ACKR1 SNCG RPL30 RAMP3 CLU HLA-DPB1 HLA-DPA1 HLA-E CCL14 ADM5 DUSP23 AKR1C3 SPNS2 HLA-DQA2 PALMD RPS4X TNFSF10 KCTD12 PIM3 RPL37 AQP1 LHX6 RPS3 SDCBP TSPAN7 PRCP RPL32 CYP1B1 RPL10 IL33 HLA-DQB1 IFI44L MRTFB RPS21 LPCAT4 RPL29 MYRIP SEMA6A TGFBR3 RPS14

Column: cd-23-0857_table_s4_suppst4.xlsx-Stromal_F1-contaminant_2
Genes (84): CDH22 C3orf49 FLNC PALM ENTREP1 STAB2 ACKR5 TFF3 LYVE1 RAB11FIP1 PARD6G SMYD2 COLEC12 TNFRSF11A SLC38A1 IGLON5 NRG3 C6orf141 TFPI AKAP12 PGM5 LRRC38 BMP6 THEM6 RASSF10 FAM174B FABP4 EFNA5 CD38 PLSCR4 CXADR MYZAP GJC2 GLP1R DLGAP2 KBTBD11 TC2N MX1 PROX1 RADIL DMTN OSBP2 NT5E ACSM5 SLC4A1 DHODH TXNDC5 MRC1 FLT4 FOXC2 B3GNT7 CHRDL1 CAVIN2 TBX1 MEDAG DNAJC5G MMRN1 CRYBG2 ADGRG3 MSMP SLC30A3 CCL21 CALN1 GPM6A ART4 ACKR2 FLRT2 DCDC2C LAPTM5 RELN EFEMP1 STON2 PKHD1L1 NMNAT2 KCNIP1 HRCT1 ALDH1A1 CRTAC1 MPP7 MGAT4C SRGAP3 WEE2 ZNF831 SEMA3A

Column: cd-23-0857_table_s4_suppst4.xlsx-Stromal_F1-pS13_FU1_shared
Genes (100): GPRC5B ACE ITGA6 TMEM88 CASKIN2 GRB10 SIPA1L2 NFIB SRGN GNG11 ASS1 CTNNB1 ICAM2 EGFL7 TM4SF18 PLXNA2 RBP7 CLEC3B SPTBN1 CD36 RAMP3 PTPRB SLCO2A1 FABP5 CRIP2 RDX EFNA1 RGCC CDC37 PLVAP RFLNB RNASE1 PIK3R3 CCDC85B CFAP20 EXOC3L2 VWA1 CYYR1 ABI3 MALL BTNL9 JCAD TMEM204 JAG2 MMRN2 NQO1 FYN FAM167B NOTCH4 PREX1 LIMS2 JUP NKX2-3 SLC14A1 ADGRL4 ARL15 RAMP2 KANK3 PECAM1 FLT1 SNX3 ARHGEF15 HSPG2 SHANK3 ARHGAP29 HEG1 GSN MCF2L PLCB1 KDR TGFBR2 PRKCH CLEC14A EFNB2 LIMCH1 VAMP5 INSR DLL4 CDH5 LMO2 TSPAN18 HECW2 ESAM ABHD17A ETS1 AIF1L SYNPO CD34 SEC14L1 TXNIP SOX18 PODXL MLEC CD320 EMCN SLC44A2 NES SWAP70 EHD4 NHERF2

Column: cd-23-0857_table_s4_suppst4.xlsx-Stromal_F1-pS14_FU1_shared_FU2
Genes (88): KCNJ8 G0S2 CHN1 LGALS1 HOXC9 BMP8A ALPK2 THY1 RHOQ BATF3 LRRC53 POLD4 LYPD1 TIMP1 NID2 GPR183 LAMC1 COL5A2 CYBA EGFLAM TLR7 CYP2S1 AVPR1A COL6A1 PRRX1 KCND2 LAIR1 BHLHE40 EMILIN2 TYMP FAM110B CD276 SIX1 APOBEC4 COL4A1 ERRFI1 PTPA TNC SERPINH1 SULF1 RCN3 BMP8B PLXDC1 TSPAN15 FJX1 ADAMTS2 FILIP1L P4HB HTRA4 TRAF4 PDLIM3 KCNE4 CD248 MAP2K1 COL18A1 FAM78B COL1A1 PDGFA LOXL2 LAMB3 ADAMTS12 TDO2 BMP1 EMP3 TMEM108 CAMK1G P3H2 SPARC C3orf80 TRPC6 ITGA1 HSD11B1 ADAM12 MUC3A COL6A2 CCDC102B ACAN RGS16 MTHFD2 ECEL1 FN1 SLAMF8 EGFL6 SUSD2 IL17REL CDH6 COL5A3 ARSJ

Column: cd-23-0857_table_s4_suppst4.xlsx-Stromal_F1-pS15_FU1_shared_FU2
Genes (80): RUBCNL DCN CARD14 MMP10 IL4I1 APBA2 TLR2 HS3ST3B1 ADRB2 NETO1 UCHL1 LUM RRAD FAM167A SERINC2 TNFAIP6 IER3 MMP13 CD68 POPDC3 PTHLH TFAP2C GREM1 EHF LRP1B EYA2 TBX5 TWIST2 CTHRC1 FAP CEMIP FTL NRCAM PRRX1 MMD THBS2 POTEJ STEAP2 EVI2A IL10 TEX29 RCN3 CA12 CRABP2 TWIST1 COL1A1 FTH1 APBB1IP IL7R IL1R2 WNT5A MGST1 FAM20A CACNA2D3 CCL3 CCL7 TMEM158 AKR1B1 CRABP1 SYT3 FMN1 SLC7A4 CYP27B1 PILRA C20orf141 TMEM132A PLXNC1 SAA2 CHI3L2 COXFA4L3 GAS1 SLC22A1 COL1A2 UBE2QL1 WNT2 TNFSF11 SMIM2 FOXQ1 LRRC25 SAA1

Column: cd-23-0857_table_s4_suppst4.xlsx-Stromal_F2-contaminant
Genes (75): TMC5 CYP3A5 CYSTM1 TSPAN8 SLC6A20 SPINT1 CTSE FXYD3 SERPINA4 CA9 BCL2L14 GSTA1 NMU ADH1C AP1M2 IRX2 GOLT1A FOXD4 KRT36 CCNA2 PGC LYZ P2RX1 GABRP SPINK1 CCKBR BAIAP2L2 FAM3D PARD6B EPS8L3 TJP3 MLPH RASSF10 MT1G NRG4 CYTIP TM4SF5 AXDND1 HMMR ERCC6L AGR2 KLK6 S100P GP2 CCNB1 CAPN8 REG1A ONECUT3 ANXA10 CLDN18 RORC EFNA5 ZNF296 FAM3B KLK13 LIF LCN2 CKMT1A C1orf210 BIK KRTCAP3 PSCA SGPP2 RAB25 C1orf116 SLC28A2 CXCL17 TFF1 KCNE2 FBP1 HMGCS2 RBM20 SMIM22 UNC5D TFF2

Column: cd-23-0857_table_s4_suppst4.xlsx-Stromal_F2-pS2_FU2_shared
Genes (97): COL4A5 SOX6 C1QL1 PTCH1 DPT MFGE8 VSTM2A PLAU NPTN PROM1 PAPLN WLS WNT4 HIPK2 PSD3 ALKAL2 SDC2 LAMB1 LOXL2 CTSB PDGFD AGT CNTFR PTGS1 TBXAS1 PDGFC COL5A1 SMOC1 SEMA5A COLEC12 DMKN ITM2C F3 POSTN EMILIN1 SCUBE2 FKBP10 OLFML3 LAMA4 ADGRL3 COL23A1 PLAT COL6A1 CXCL14 TSPAN33 PRKG1 MXRA5 NID1 VWC2 EDIL3 TMEM176B TRPA1 FGF9 PALLD PCSK6 BMP4 ENHO EMID1 VCAN HACD4 TMEM98 COL4A6 RGS10 HTRA1 PCDH18 MMP2 NRG1 NOVA1 DIO2 NSG1 FOXF2 KREMEN1 SEMA4D LRP4 ANPEP FBN2 COL3A1 CPED1 COL6A2 EDNRB HSD17B2 CIB2 SGCD NBL1 ATP1B1 F2RL2 TGFBI LSP1 LGALS3BP FOXF1 SEMA3A DDHD1 ARHGAP28 WNT5A PDGFRA LTBP4 INSC

Column: cd-23-0857_table_s4_suppst4.xlsx-Stromal_F2-pS3_FU2_shared
Genes (89): TM6SF1 NUDT14 PCSK5 SIPA1L2 SEMA3G MPPED2 LIMS2 SSUH2 EFNB2 SOX13 SLC6A6 ORAI1 ADGRF5 ATP1A1 ASS1 PLLP MET GLUL DHH NHERF2 NEBL MECOM GJA4 SRP14 KCTD12 INSR SYNPO JAG1 PIK3R3 EGFL8 TMEM178A KIF26A NUDT4 UNC5B THSD7A RNASE1 HES4 OCIAD2 SPTAN1 RSPO3 HEY1 CRIP2 PPT2 SRGN CLIC5 PODXL ATP2A3 ATP13A3 MEDAG BCAM SAT1 PTPRB PREX1 ARHGAP4 ARL15 CLDN15 RAMP2 HEG1 CD58 TBC1D1 IGF2 FAM124B JAG2 CDH5 IMPG2 AIF1L ADAM15 CRYBG3 GFOD1 MCTP1 ADAMTS6 EDN1 ICAM2 CGNL1 ITGB4 SOX17 ADCY4 CLEC3B VEGFC PPA1 SLC14A1 EFCAB14 UTRN NOTCH4 GJA5 CXCL12 ALPL MRPL33 SLC45A4

Column: cd-23-0857_table_s4_suppst4.xlsx-Stromal_F2-contaminant_1
Genes (53): COL26A1 BRDT EPCAM POTEF MAGEA10 GNGT1 CLCNKB DPP10 MUC15 HOXC11 H2BC1 ZIC4 CACNG4 KCNV1 CENPI H2AC1 EEF1A2 ANXA8 GREB1L IGF2BP1 ERVH48-1 NUP62CL LYPD6 NLRP2 IFNLR1 GATA3 SLC1A6 CTAG2 DIAPH3 HSD3B1 OPRK1 RIMS4 SACK1B SLCO1A2 NLRP7 POU6F2 MAGEA4 LRP2 SOHLH1 SLC12A3 GFY TNNT2 ATP6V0A4 GRHL2 CPNE4 KRT19 CTSV HMGA2 HOXB13 PRSS56 RAB39A DPPA3 ALX1

Column: cd-23-0857_table_s4_suppst4.xlsx-Stromal_F2-pS5_FU2_shared_normal
Genes (78): CP PPP4R4 CLEC2L VEGFD DMRT2 VLDLR MGP ANGPTL5 SFRP1 CCDC39 COL14A1 PLTP HSPB6 PRELP AKR1C2 IL20RA MFSD2B OGN PLA2G2A FBLN1 MGST1 C7 SHISA3 PERM1 NUPR1 CLU RSPO3 OSR2 PRDM6 APBB1IP CCDC80 CRLF1 COL4A4 KY SFRP2 CFD C1QTNF3 SLC7A8 CHRDL1 ADAMTSL4 DCN LMO3 IGSF10 OMD FABP3 MFAP5 CADPS SHC3 PI16 TTPA CCER2 IGF1 LRRN2 C16orf89 LGI1 TNXB SCRG1 CSTA ART4 SOD3 UCHL1 EPHA6 CPVL NDP PCDH7 GSTM5 IL18 MYOC SLIT3 HTRA4 LRRC7 HSD17B14 CERS1 IQSEC3 GPNMB VEGFB ABCB5 P2RX2

Column: cd-23-0857_table_s4_suppst4.xlsx-Stromal_F2-pS6_FU2_shared
Genes (84): BMP8A TGFB1I1 TXN S100A11 ARPC5 CCR10 FN1 G0S2 IBSP PI15 REM1 SUSD2 MARCKS KCNJ8 SLC13A5 CHN1 SPARC CD40LG HRH3 RAB31 PDLIM2 TRPC6 BGN TPPP3 ADISSP COL5A3 ITGA1 THY1 RASD2 CCDC74A ADAMTS12 LAMB3 RASGRP2 CALD1 TDO2 EGFL6 UACA FOXD4L3 EGFLAM PRSS23 ERRFI1 SUCNR1 LINGO1 CLDN22 NOTCH3 FTL OLFML2B C3orf80 SPATS1 AVPR1A PRRX1 COL4A2 DCLK3 CHCHD10 ADAM12 CCDC102B LYPD1 H2AJ AJAP1 COL18A1 PDGFRB IL34 COXFA4L2 EVA1B CD248 EDNRA CYBA TMEM74B BATF3 PDGFA KCNC3 SEPTIN4 ACAN EPB41L1 TIMP1 ANO1 MMP11 LGALS1 LOXL2 FOXS1 MEI4 PLXDC1 PHLDA2 DBNDD2

Column: cd-23-0857_table_s4_suppst4.xlsx-Stromal_F2-pS7_FU2_shared
Genes (94): NLRC4 MEGF10 KIRREL3 PCSK2 SORCS1 COL9A3 SCN7A NRXN3 KCNA2 NGFR B4GALNT1 MIA SOX2 SLC35F1 LRRTM1 ZNF536 FRMD5 KCNMB4 FXYD1 GPM6B L1CAM MPZ TMEM71 COL28A1 FCGR2B SEMA3B RASSF4 SERPINA5 TUBB2B ARHGAP15 METRN GRIK3 CADM4 ERBB3 GAS7 S100A1 PLP1 EGFL8 SMIM5 CMTM5 APOC2 B4GALNT4 TSPAN11 TTYH1 PLEKHB1 SOX10 SCN9A WDR64 CADM2 ST6GALNAC2 RASGEF1C SEMA3C PMP22 ANK3 XKR4 ARHGDIG SHISA9 PRIMA1 BMP8B LAMP5 TTR CRYAB GFRA2 NTM LGI4 FAM181B IQGAP2 CNTN2 RELN PLA2G3 FOXD3 NKAIN3 CADM3 MATN2 S100B MGAT4C GFRA3 AKAP6 COBL PMP2 NRXN1 SHC4 PTPRZ1 CDH2 PRNP FLRT1 AKAP19 PPP2R2B ASPA CHST9 CDH19 MAL ALDH1A1 MYOT

Column: cd-23-0857_table_s4_suppst4.xlsx-Stromal_F2-pS8_FU2_shared_JUN_FOS_HSP
Genes (96): DNAJB4 KLF4 HSPD1 MAFF KLF10 UBE2S IER3 TUBB4B FOS IRF1 ATF3 UBB EIF4A3 CHMP1B TNFRSF10D CSRNP1 EGR2 PPP1R10 DNAJA1 CEBPB CEBPD DNAJB6 NR4A2 MCL1 EGR1 UBC PPP1R15A MIDN CREM BAG3 SOCS3 HSPE1 ING1 NR4A1 MAP1LC3B HSPA1A INSIG1 DNAJA4 RSRP1 GADD45B IER5L SLC2A3 HSPA8 ZNF331 SERTAD1 CDKN1A ARL4D DUSP2 RBBP6 HSP90AA1 NFKBIZ BTG2 TUBB3 DUSP1 KDM6B HERPUD1 HSPA6 BTG1 CACYBP HSPB1 CKS2 MYC DDX5 ANKRD37 HSPA1B HSP90AB1 C11orf96 JUN H2AX SAP18 ZFP36 MAT2A PHLDA1 SERTAD3 FOSB JUNB EGR3 DDX3X GEM H2AZ1 TIPARP GTF2B IER5 IER2 HSPH1 CITED2 TSPYL2 JUND DNAJB1 NR4A3 H3-3B DUSP5 ADAMTS1 NFKBIA EIF1 ZC3HAV1

Column: cd-23-0857_table_s4_suppst4.xlsx-Stromal_F2-pS9_FU2_shared_proliferation
Genes (99): H1-3 DEPDC1 BIRC5 RIBC2 CDCA8 CDK1 TTK KNL1 H2AC11 KIF15 PCLAF PBK MXD3 RAD51AP1 H3C8 HMMR CCNB2 KIF11 HJURP RAD51 SPC25 PTTG1 MCM10 TYMS ASF1B GTSE1 MYBL2 CENPM WDR62 H1-2 APOBEC3B KIF18B H3C3 CCNA2 ARHGAP11A PIMREG TACC3 H1-4 NCAPH CDC45 SHCBP1 CDCA2 NUF2 MKI67 LMNB1 AURKB TPX2 MAD2L1 H3C10 C21orf58 UBE2C KIF23 KIF20A FOXM1 POC1A SPAG5 H2AC14 CLSPN CENPK HMGN2 H2AC13 CDC20 CENPW CENPF CEP55 ESPL1 KIF14 TUBA1B ASPM STMN1 CENPU H1-5 ZWINT RRM2 ORC6 NCAPG2 PKMYT1 H3C2 E2F7 SKA1 UBE2T HMGB2 CCNB1 NCAPG TOP2A TK1 DLGAP5 TROAP H4C3 CKAP2L NUSAP1 KIFC1 SPC24 IQGAP3 BRIP1 PRC1 CDCA3 NEK2 PLK1
